Gene lists read by software from the paper's tables and supplementary files (Rummagene). Names were converted to human gene symbols, whatever the organism studied; row order is not kept.

Genes (6): CSF1R, GBA2, PFN1, SORL1, TREM2, VPS35
Column: ddu203.nxml--Gene
Caption: genes being associated with these disorders can now be found in the literature (Table **1**)  Examples of novel genes recently found to be associated with neurodegenerative diseases by the use of exome sequencingVPS35TREM2SORL1CSF1RPFN1GBA2

Paper: PMC4170717
